Paper: PMC10551667
Gene lists read by software from the paper's tables and supplementary files (Rummagene). Names were converted to human gene symbols, whatever the organism studied; row order is not kept.

Column: cd-23-0050_supplementary_tables_1-12_suppst1.xlsx-Table_S10-Unnamed_3
Caption: Supplementary Table S1 shows the clinical data of the CRC organoid-stroma cohort. Supplementary Table S2 shows the inventory of available materials and molecular analyses. Supplementary Table S3 shows the selected variant types for whole exome analysis. Supplementary Table S4 summarizes the genetic characterization of CRC models. Supplementary Table S5 shows the classification according to the consensus molecular subtypes (CMS). Supplementary Table S6 shows classification according to the CRC intrinsic subtypes (CRIS). Supplementary Table S7 summarizes the functional data in mono- and co-cultures. Supplementary Table S8 shows drug sensitivity of CRC organoids in co-culture with autologous and heterologous fibroblasts. Supplementary Table S9 show the drug sensitivity in all biobank models in mono- and co-culture. Supplementary Table S10 shows the cell viability data of the chemogenomic library screens in resistant co-culture models. Supplementary Table S11 shows the identified drug sensitivity and resistance signatures. Supplementary Table S12 lists all antibodies and primer sequences used in this study  Click here for additional data file
Genes (91): ADRA1D ALOX5AP AURKA BCL2 BCL6 BPTF BRD4 BRD9 BRPF1 CARM1 CASK CCR1 CECR2 CFTR CHRM1 CMA1 CNR1 CREBBP CYP11B2 DHODH DOT1L DRD4 EDNRA EDNRB EED ELANE ENPP2 EPHX2 EZH2 F2R FAAH FASN FNTB GNRHR GPR52 GPR68 HDAC4 HDAC6 HDAC8 IKBKB IRAK4 ITGAL KDM1A KISS1R L3MBTL3 LHCGR LRRK2 MALT1 MAPK14 MAPK7 MERTK MET METAP2 MGAT2 MIF MMP12 MMP13 MRGPRX2 NR3C1 NSD3 NUDT1 OGA P2RX4 P2RY14 PADI4 PAK1 PDE10A PDK1 PRDM9 PRMT3 PRMT5 PRMT6 PRMT7 PTGDR2 PTGER2 PTGFR RIPK1 RORC SETD7 SLC16A3 SLC2A1 SLC9A1 SMYD2 SMYD3 SOS1 SPIN1 SYK TRPA1 TRPM8 UCHL1 WDR5

Column: cd-23-0050_supplementary_tables_1-12_suppst1.xlsx-Table_S11-Unnamed_1
Genes (312): ABHD11 ACOT1 ACSF2 ADCK5 AGBL2 AHCY ALDH18A1 AMELX ANKMY1 ANKRD18A ANKZF1 AP1G2 ARHGAP32 ARHGAP39 ARHGEF19 ARHGEF38 ARID3A ARSL ASPM ASPSCR1 ATAD2 ATAD5 AURKA AXIN2 BCL11B BIK BLM BOP1 BRCA1 BRIP1 CAD CAMK2A CAMKV CAMSAP3 CAPS CBLC CCDC137 CCDC142 CCDC34 CCL24 CCNE2 CCNF CCSER1 CDCA5 CDCA7 CECR2 CEND1 CENPU CEP55 CERS6 CHDH CHEK1 CHMP4C CHTF18 CIP2A CKAP2L CLEC2A CMTM8 COL9A3 CPNE1 CPSF1 CTSV CYP2S1 DBF4 DDC DDIAS DDX21 DDX39A DEPDC1B DGAT2 DHCR7 DNA2 DNMT3B DOCK6 DSCC1 DSN1 DUS3L E2F1 E2F5 E2F8 ECT2 ELF5 ELMO3 EML3 ENTPD6 EPHA1 EPHB2 EPOP EPS8L2 ERBB3 ERC2 ESPL1 ESRP1 FAM222A FANCD2 FANCI FBXO41 FGA FGFR3 FGFR4 FGFRL1 FOXA2 FOXQ1 GAD1 GDPD5 GEN1 GGH GINS1 GINS4 GJB1 GLYCTK GPR143 GRB7 GRHL2 GRID2IP GSTO2 GTSE1 H1-5 HCAR1 HCAR3 HELLS HEXD HID1 HOOK2 HROB HSH2D IGF2BP2 IHH IL17RB IL17RE IL7 ING5 IQANK1 IRX2 JPH1 KAT2A KATNAL2 KCNC4 KCNE3 KIF11 KIF12 KIF14 KIF15 KIF18A KIF18B KIF20B KIF24 KMT5C KRT23 KRTCAP3 LGR5 LMF1 LMNB1 LPIN3 LRFN4 LRRC45 MCM4 MCM7 MCMDC2 MELK MISP MTBP MTFR2 MYBL2 MYC MYO5C MYOZ2 NAPRT NCAPD3 NCAPG2 NCAPH NCR3LG1 NDOR1 NECTIN1 NEK8 NOLC1 NOTUM NPNT NR6A1 NUF2 OIP5 ONECUT2 ORC6 OXER1 P2RY11 PARPBP PASK PAX6 PCDHGA5 PCDHGA7 PGC PHF14 PICK1 PITX2 PKHD1 PKMYT1 PKP3 PLA2G2C PLAGL2 PLK1 PLPP2 PLXNB1 PNCK POC1A POFUT1 POLE POLQ POU5F1B PPP1R16A PRAME PRDM13 PROM1 PRR36 PRSS16 PRSS51 PSPH PTDSS1 PTF1A PTP4A3 PUS7 PYCR1 PYCR3 QTRT1 RAB11FIP1 RABEP2 RAD51AP1 RAD54B RAD54L RBP2 RCCD1 RDM1 RECQL4 RECQL5 RNF32 RPIA RRP12 RTKN2 SACK1H SAPCD2 SCN8A SCRIB SEMA4G SH2D3A SHH SLC25A15 SLC25A32 SLC26A6 SLC29A2 SLC35E4 SLC35F2 SLC39A11 SLC44A3 SLC5A6 SLC6A8 SLC7A4 SMAGP SMTNL2 SOWAHA SOX9 SP5 SPAG5 SPATA33 STIL STK36 STOX1 STRIT1 SYBU SYT7 TARBP1 TBC1D30 TEDC2 TELO2 TESMIN TFR2 THEM6 THOC6 TICRR TLCD1 TMEM184A TMEM198 TMEM97 TONSL TOP1MT TPX2 TRAF4 TRAIP TRIM46 TSEN54 TSNARE1 TTK TTPA TWNK TYRO3 UBE2C UNC5CL USP9Y VWA2 WDR62 WDR72 WDR90 WNT11 XKRX XRCC2 ZDHHC23 ZFYVE27 ZNF215 ZNF280A ZNF280B ZNF681 ZNF695 ZNF724 ZWINT

Column: cd-23-0050_supplementary_tables_1-12_suppst1.xlsx-Table_S11-Unnamed_4
Genes (313): ABHD11 ACOT1 ACSF2 ADCK5 AGBL2 AHCY ALDH18A1 AMELX ANKMY1 ANKRD18A ANKZF1 AP1G2 ARHGAP32 ARHGAP39 ARHGEF19 ARHGEF38 ARID3A ARSL ASPM ASPSCR1 ATAD2 ATAD5 AURKA AXIN2 BCL11B BIK BLM BOP1 BRCA1 BRIP1 CAD CAMK2A CAMKV CAMSAP3 CAPS CBLC CCDC137 CCDC142 CCDC34 CCL24 CCNE2 CCNF CCSER1 CDCA5 CDCA7 CECR2 CEND1 CENPU CEP55 CERS6 CHDH CHEK1 CHMP4C CHTF18 CIP2A CKAP2L CLEC2A CMTM8 COL9A3 CPNE1 CPSF1 CTSV CYP2S1 DBF4 DDC DDIAS DDX21 DDX39A DEPDC1B DGAT2 DHCR7 DNA2 DNMT3B DOCK6 DSCC1 DSN1 DUS3L E2F1 E2F5 E2F8 ECT2 ELF5 ELMO3 EML3 ENTPD6 EPHA1 EPHB2 EPOP EPS8L2 ERBB3 ERC2 ESPL1 ESRP1 FAM222A FANCD2 FANCI FBXO41 FGA FGFR3 FGFR4 FGFRL1 FOXA2 FOXQ1 GAD1 GDPD5 GEN1 GGH GINS1 GINS4 GJB1 GLYCTK GPR143 GRB7 GRHL2 GRID2IP GSTO2 GTSE1 H1-5 HCAR1 HCAR3 HELLS HEXD HID1 HOOK2 HROB HSH2D IGF2BP2 IHH IL17RB IL17RE IL7 ING5 IQANK1 IRX2 JPH1 KAT2A KATNAL2 KCNC4 KCNE3 KIF11 KIF12 KIF14 KIF15 KIF18A KIF18B KIF20B KIF24 KMT5C KRT23 KRTCAP3 LGR5 LMF1 LMNB1 LPIN3 LRFN4 LRRC45 MCM4 MCM7 MCMDC2 MELK MISP MTBP MTFR2 MYBL2 MYC MYO5C MYOZ2 NAPRT NCAPD3 NCAPG2 NCAPH NCR3LG1 NDOR1 NECTIN1 NEK8 NOLC1 NOTUM NPNT NR6A1 NUF2 OIP5 ONECUT2 ORC6 OXER1 P2RY11 PAK6 PARPBP PASK PAX6 PCDHGA5 PCDHGA7 PGC PHF14 PICK1 PITX2 PKHD1 PKMYT1 PKP3 PLA2G2C PLAGL2 PLK1 PLPP2 PLXNB1 PNCK POC1A POFUT1 POLE POLQ POU5F1B PPP1R16A PRAME PRDM13 PROM1 PRR36 PRSS16 PRSS51 PSPH PTDSS1 PTF1A PTP4A3 PUS7 PYCR1 PYCR3 QTRT1 RAB11FIP1 RABEP2 RAD51AP1 RAD54B RAD54L RBP2 RCCD1 RDM1 RECQL4 RECQL5 RNF32 RPIA RRP12 RTKN2 SACK1H SAPCD2 SCN8A SCRIB SEMA4G SH2D3A SHH SLC25A15 SLC25A32 SLC26A6 SLC29A2 SLC35E4 SLC35F2 SLC39A11 SLC44A3 SLC5A6 SLC6A8 SLC7A4 SMAGP SMTNL2 SOWAHA SOX9 SP5 SPAG5 SPATA33 STIL STK36 STOX1 STRIT1 SYBU SYT7 TARBP1 TBC1D30 TEDC2 TELO2 TESMIN TFR2 THEM6 THOC6 TICRR TLCD1 TMEM184A TMEM198 TMEM97 TONSL TOP1MT TPX2 TRAF4 TRAIP TRIM46 TSEN54 TSNARE1 TTK TTPA TWNK TYRO3 UBE2C UNC5CL USP9Y VWA2 WDR62 WDR72 WDR90 WNT11 XKRX XRCC2 ZDHHC23 ZFYVE27 ZNF215 ZNF280A ZNF280B ZNF681 ZNF695 ZNF724 ZWINT

Column: cd-23-0050_supplementary_tables_1-12_suppst1.xlsx-Table_S12-Unnamed_1
Genes (18): ANO1 CD163 CD274 CD4 CD8A EPCAM FOXP3 HPRT1 ID1 IFI6 LUM NPR3 PDPN PECAM1 PTPRC SNAI2 SPARC VIM
